Source: Rummagene, which extracts columns of genes from supplementary tables. Genes are given as human symbols even where the study used another organism, and not in the table's order.

Genes (49): L1CAM, PIK3C2A, DLGAP3, TP73, C1orf115, SPRED1, AMN1, AMMECR1, ARHGAP22, DENND2B, CALCR, SHISA7, TCF7, ELMO2, HIP1, HYCC2, GABPB1, RPP14, EPS8L2, KHDRBS1, CLDN9, PEPD, QSER1, BACE1, SOX10, ABLIM2, FAM131B, BTF3L4, IGFBP5, OXSR1, GFAP, PPP2R2C, TOB2, LASP1, SEL1L, NCALD, AHCYL2, MTF1, KATNB1, STK4, DRG2, SLC16A2, AARS2, ANKRD54, TSKU, ITGA5, KIAA2013, KBTBD2, CD34
Column: oncotarget-09-28141-s002.xlsx-S9-Unnamed_98
Caption: only significant for the miRNA category, with a decrease after GPAT2 silencing (Figure 1; **Supplementary Table 1**)

Genes (13): ZBED11, FIGN, TNFSF8, RGS9, LUC7L3, PIK3R4, TMEM68, HAUS6, SUPT4H1, HERC4, TXNRD3, TM7SF3, SALL3
Column: oncotarget-09-28141-s002.xlsx-S9-Unnamed_99
Caption: only significant for the miRNA category, with a decrease after GPAT2 silencing (Figure 1; **Supplementary Table 1**)

Genes (14): EVI5, IL1RAP, LAMC3, ERLIN2, PURG, QDPR, RAI14, EOLA1, MROH2A, TPM3, AKR1C2, UBE4B, PARN, HDGF
Column: oncotarget-09-28141-s002.xlsx-S9-Unnamed_100
Caption: only significant for the miRNA category, with a decrease after GPAT2 silencing (Figure 1; **Supplementary Table 1**)

Genes (14): TNRC6C, BPNT2, HNF4A, PCBP2, CBR4, TNPO1, YPEL2, TMEM26, KIDINS220, COG3, EDNRA, PDE10A, VAMP2, AHI1
Column: oncotarget-09-28141-s002.xlsx-S9-Unnamed_101
Caption: only significant for the miRNA category, with a decrease after GPAT2 silencing (Figure 1; **Supplementary Table 1**)

Genes (30): PCBP2, FBXL2, SMDT1, SERP1, NCOA3, MYOT, PSORS1C2, ZNF501, CSNK1D, EPAS1, ABHD17A, MEX3B, NRG1, NUB1, GADD45G, ARHGAP35, HMBOX1, CAPN2, MCMBP, LEMD2, FH, ATP8A1, AASDH, MLH3, SV2A, PIK3CD, NSMAF, LCORL, CD63, PRRT2
Column: oncotarget-09-28141-s002.xlsx-S9-Unnamed_102
Caption: only significant for the miRNA category, with a decrease after GPAT2 silencing (Figure 1; **Supplementary Table 1**)

Genes (13): TBPL2, GRB14, ING3, ATG4C, NRARP, CRELD1, HNRNPK, POU3F2, ADGRG2, RGN, RNF149, P2RX6, NHEJ1
Column: oncotarget-09-28141-s002.xlsx-S9-Unnamed_103
Caption: only significant for the miRNA category, with a decrease after GPAT2 silencing (Figure 1; **Supplementary Table 1**)

Genes (20): MACIR, SLC35D3, RAB31, PINK1, QRSL1, FAM110C, JAG1, TPST1, PPP2R2A, FRS2, ULK2, PPFIBP1, MN1, PANK1, THBS2, AMIGO2, DERL1, FBRSL1, SLC6A13, MYH8
Column: oncotarget-09-28141-s002.xlsx-S9-Unnamed_104
Caption: only significant for the miRNA category, with a decrease after GPAT2 silencing (Figure 1; **Supplementary Table 1**)

Genes (11): CLGN, BAG5, TRPV6, WDR72, LRRC38, CNKSR2, NUDT21, NKAIN2, MOCS3, NIPSNAP3A, ABHD2
Column: oncotarget-09-28141-s002.xlsx-S9-Unnamed_105
Caption: only significant for the miRNA category, with a decrease after GPAT2 silencing (Figure 1; **Supplementary Table 1**)

Genes (37): DENND6A, SERTM1, ACVR1B, SHISAL2B, SCARA3, KIF5A, ZNF462, GGNBP2, CORO2B, SLC16A14, PCYT1B, GALR2, ALDH5A1, IGF2, SLC35G1, MDGA1, MPEG1, ISCU, PDZD4, VAMP7, RRP1B, DHX58, WLS, SIN3A, SH3BGRL, PROK1, GPD1L, FGFRL1, NR1D2, KCMF1, VAMP4, POU2AF1, KMT2D, AIFM3, NSD2, TTC13, ELFN2
Column: oncotarget-09-28141-s002.xlsx-S9-Unnamed_107
Caption: only significant for the miRNA category, with a decrease after GPAT2 silencing (Figure 1; **Supplementary Table 1**)

Genes (12): DENND5B, POLR3F, IGSF5, NDRG4, DEPTOR, COXFA4, SUPT16H, WIPF1, HOXA9, ADAT3, C11orf87, SEC14L1
Column: oncotarget-09-28141-s002.xlsx-S9-Unnamed_108
Caption: only significant for the miRNA category, with a decrease after GPAT2 silencing (Figure 1; **Supplementary Table 1**)

Genes (28): B4GALNT1, SRSF8, TMCO1, XKR4, CLCC1, RNF44, SCLY, WDR83, NRG2, NACC2, SIDT1, EXPH5, SRF, KTI12, LY9, TMEM127, CASZ1, STEAP2, PMP22, MAP3K7, DOHH, C3orf70, SLC25A44, MAFF, PPP1R12B, SLC17A4, DNAL4, PIGA
Column: oncotarget-09-28141-s002.xlsx-S9-Unnamed_109
Caption: only significant for the miRNA category, with a decrease after GPAT2 silencing (Figure 1; **Supplementary Table 1**)

Genes (50): ZBED4, NUCKS1, ATXN7L3B, COP1, ANKRD27, MRPL43, PEX5, ZNF860, STC1, STIM2, FOXD4, RAB10, ALDH9A1, ADAM17, GDAP2, TLN2, TDG, PCID2, FOXD4L1, PPP1R3B, GPR176, GIGYF2, PPM1B, ATP2C1, AKT3, MRGPRX2, ABHD13, ILF2, ZNF813, TRIM62, MAPK1, ESAM, PUM2, SP4, TFCP2L1, SYNE2, RAVER2, MYCL, ABHD5, ZNF765, FMO5, CABP7, ADGRF4, NIPA1, GDF9, ZNF761, SAMTOR, ZNF706, TMEM255A, TMEM47
Column: oncotarget-09-28141-s002.xlsx-S9-Unnamed_112
Caption: only significant for the miRNA category, with a decrease after GPAT2 silencing (Figure 1; **Supplementary Table 1**)

Genes (50): JADE1, CPEB1, LONRF3, MMGT1, LRIG1, ZBTB4, ATG16L1, CLCN3, PTPRG, ACBD5, SYBU, SOS2, DDX6, RAB9B, TSC1, SLMAP, ACSL4, PSAP, ZBTB18, CHST1, CSMD1, ARAP2, PLCB1, SPART, DAAM1, MYBL1, SERINC3, KCNA4, RNF216, APPL1, STIM2, HPRT1, SLAIN1, FMR1, SPATA2, ZMAT3, MPHOSPH9, SYT6, MB21D2, KBTBD8, MIER1, SMOC2, KDM2A, ENPP5, CDK19, FBXO28, WDR47, SEL1L3, SECISBP2L, WASL
Column: oncotarget-09-28141-s002.xlsx-S9-Unnamed_113
Caption: only significant for the miRNA category, with a decrease after GPAT2 silencing (Figure 1; **Supplementary Table 1**)

Genes (50): SYT6, SMOC2, ATG16L1, MB21D2, SEL1L3, PTPRG, PLCB1, ZBTB18, APPL1, SLMAP, ACSL4, PSAP, KDM2A, FBXO28, TSC1, STIM2, ZBTB4, SOS2, MIER1, SECISBP2L, CLCN3, LRIG1, CDK19, WASL, MYBL1, PAN3, FMR1, SLAIN1, KCNA4, SPART, KBTBD8, MMGT1, RAB9B, HPRT1, RNF216, SYBU, CHST1, JADE1, MPHOSPH9, DDX6, ACBD5, LONRF3, SERINC3, ENPP5, TGFBR2, CPEB1, ZMAT3, ARAP2, WDR47, CSMD1
Column: oncotarget-09-28141-s002.xlsx-S9-Unnamed_114; oncotarget-09-28141-s002.xlsx-S9-Unnamed_115
Caption: only significant for the miRNA category, with a decrease after GPAT2 silencing (Figure 1; **Supplementary Table 1**)

Genes (50): XG, COL8A2, CERS6, MGAT2, UBE2K, GPR158, BCCIP, PLXNA2, ANKRD36B, METAP1, AKAP6, ROCK1, BOD1L1, KDM2A, CORO2B, ADNP, ABHD13, MTHFD2L, STX16, HEG1, KCNA2, CDK14, TFAP2A, ERC2, LRRC4C, AMER1, HEXIM1, SRSF3, TTC39C, ALPK1, ATMIN, BARX1, CARTPT, LAMC1, CFAP418, GPD2, DENND11, CXADR, ID2, ZSWIM6, PDE4D, ATXN7, ACOX1, NFIA, C5orf24, FOXN2, CFAP44, FAM91A1, ERBB3, RHPN2
Column: oncotarget-09-28141-s002.xlsx-S9-Unnamed_116
Caption: only significant for the miRNA category, with a decrease after GPAT2 silencing (Figure 1; **Supplementary Table 1**)

Genes (50): TCERG1, REPS2, DNAJC13, CBX7, SPRY4, UBE2B, MBTPS2, LARP4, TNPO1, SLC4A10, NOVA1, PRTG, EPC2, ARMC8, PROX1, SLC7A11, TRAK1, PI4K2B, ZNF800, GAPVD1, MTMR12, LPCAT2, PHF20L1, KLHL29, MB21D2, PAFAH1B2, C2CD5, UBP1, CNTN4, E2F5, ANKRD13C, TBC1D1, FIGN, USP33, S1PR1, MIER3, CALCR, USP42, KLHL5, MICU3, RASSF2, PDE5A, KMT2A, PPIP5K2, OSBPL3, GPD1L, CPNE2, DDX3X, CLASP1, CREBRF
Column: oncotarget-09-28141-s002.xlsx-S9-Unnamed_117; oncotarget-09-28141-s002.xlsx-S9-Unnamed_118
Caption: only significant for the miRNA category, with a decrease after GPAT2 silencing (Figure 1; **Supplementary Table 1**)

Genes (50): OTUD1, EPHA5, CITED2, HNRNPU, RBBP5, PDE10A, PARD6B, ADCY6, FBXL3, DSCAML1, CHL1, EIF4B, BTBD7, FOXO1, FAXC, EBF2, HIVEP2, PUM1, SEC63, JAZF1, TCERG1L, GPM6A, KDM2B, GRHL2, RSL24D1, NAMPT, ARID4B, RBM27, RAPGEF2, SERPINE2, CDH11, SUSD6, DNAJA2, MED4, RIMKLB, ATP5MK, NUDT21, PLPPR1, NFKBIA, RAB10, NEDD1, PDIA5, HERC1, M6PR, PDIA3, SLAIN2, SOX2, MIER3, ELMOD2, CYRIB
Column: oncotarget-09-28141-s002.xlsx-S9-Unnamed_119
Caption: only significant for the miRNA category, with a decrease after GPAT2 silencing (Figure 1; **Supplementary Table 1**)

Genes (49): JPH4, TNKS2, EHMT1, CNEP1R1, SGPP1, MESD, BNC2, OOSP2, HTR2C, PTGIS, FOXC1, SLC35E1, PREB, HPRT1, TMX4, PHACTR3, PBX1, ZHX1, SBF2, WDR82, KCNA6, MICALL1, QTMAN, NECAB1, BMP7, CEPT1, FBXO3, TMUB2, CD9, CEP15, CDK13, SRGAP1, THBS2, AKTIP, R3HDM1, NIBAN1, SIPA1L2, TLCD4, MMAB, MAP2, IVNS1ABP, ANKRD29, PSD3, PHLDA1, SLC38A4, CTDSPL2, ATRN, YIPF1, PDE5A
Column: oncotarget-09-28141-s002.xlsx-S9-Unnamed_120
Caption: only significant for the miRNA category, with a decrease after GPAT2 silencing (Figure 1; **Supplementary Table 1**)

Genes (50): CXCL9, C5orf24, SPOPL, WIPI2, WDR72, SLC2A12, LYRM4, CHD6, CCNL2, PRTFDC1, KCNN2, CNOT7, CCDC186, CYP7B1, RNF32, THTPA, SEPHS1, ANK2, GRM5, ERMP1, SOSTDC1, C21orf91, MLANA, JMJD1C, UNC5C, HIVEP1, RICTOR, DYNAP, PRSS35, MIEF1, RABGAP1, PKN2, PRUNE1, GPR171, HOOK3, ZNF148, CLK2, MMUT, KDM5B, GNB4, SPTLC3, TRDN, PXN, HEPHL1, FNDC3B, C17orf78, PCDH17, RINL, SATB2, CDC50A
Column: oncotarget-09-28141-s002.xlsx-S9-Unnamed_121
Caption: only significant for the miRNA category, with a decrease after GPAT2 silencing (Figure 1; **Supplementary Table 1**)

Genes (50): ZFAND3, KAT2B, NDFIP2, ACER3, BCL10, GXYLT1, SRPK2, NLN, ECM2, TMED5, FSD1L, EMB, THAP1, C2CD2, TOB1, SLC2A13, AGMO, OLA1, PTAR1, TMEM168, CHEK1, LTN1, TMF1, CAMSAP2, MED13, B4GALT6, HYCC2, CAMTA1, ACKR4, C1GALT1, BPNT1, STAG2, TANC1, ANKRD17, PCGF3, SYT4, PHIP, RBM12B, NAMPT, KCNT2, MAPK6, WDR44, TM6SF1, WASL, TRIM33, YME1L1, PTGR2, LYRM7, UTP23, NCOA1
Column: oncotarget-09-28141-s002.xlsx-S9-Unnamed_122
Caption: only significant for the miRNA category, with a decrease after GPAT2 silencing (Figure 1; **Supplementary Table 1**)

Genes (50): NEDD4, PPP2R5E, PDGFRA, ITGA3, RB1, PSD2, ESRP1, ZHX1, SDC2, UTP20, PRPF40A, FAM110C, MAP3K4, G3BP2, LRP2, APLP2, MCFD2, CELSR2, KLHL3, CHMP5, NLK, C9orf40, SUMO3, CD2AP, BCAR3, NID2, CDK17, KDM6A, KIAA0319L, TSLIG2, CXADR, LLGL2, FUBP1, SINHCAF, PPP2R2A, NOVA1, RASEF, ADAMTSL3, SCD, SERPINE2, KATNBL1, TUBGCP3, ACVR2A, ETNK1, PAK4, KDM5A, LIN28B, SLC24A2, CDNF, CDK7
Column: oncotarget-09-28141-s002.xlsx-S9-Unnamed_123
Caption: only significant for the miRNA category, with a decrease after GPAT2 silencing (Figure 1; **Supplementary Table 1**)

Genes (50): MFF, YTHDF3, MTMR9, MAP3K9, DKC1, HNRNPAB, CNR1, HEG1, TESMIN, CHST2, VAV3, CHCHD4, ANGPT2, TMEFF1, DUSP3, WDFY3, DCP2, BMP2K, KCNK5, SRPRA, DNAJA2, ZIC3, MAU2, ZNF423, LY75, SECISBP2L, ROBO2, BET1L, ZCCHC24, NEK9, ELAVL2, NFAT5, KIAA1549L, PAIP2B, PPP2R5E, HOXA5, TOMM6, SPCS2, TXLNA, WNT1, MTMR4, RALGAPA2, MYCBP2, PCDH17, TGIF2, SREBF2, H6PD, PDCD6IP, ADGRD1, PRDM6
Column: oncotarget-09-28141-s002.xlsx-S9-Unnamed_124
Caption: only significant for the miRNA category, with a decrease after GPAT2 silencing (Figure 1; **Supplementary Table 1**)

Genes (49): KITLG, BOD1L1, UBE2A, MAL2, RAB6B, RAP1A, ITGAV, GRSF1, MTMR10, RERG, ARID4B, GOPC, ZNF770, SLC18A2, CHSY3, CISD2, ACTN4, ATXN7L2, GPR155, ADAMTS1, PHYHIPL, PRP4K, CDK17, ADGRB3, SLC9A6, CBLN4, ATP1B4, PTEN, SH2D1A, IGF2BP3, DIAPH2, C11orf87, VPS54, ZFPM2, PTP4A1, MAP3K2, C8orf34, RNF138, SRSF6, SLAIN1, LHFPL3, AHR, LMX1A, ZBTB11, DYNLT1, CCNT2, AFF4, ACSL6, GAS7
Column: oncotarget-09-28141-s002.xlsx-S9-Unnamed_125
Caption: only significant for the miRNA category, with a decrease after GPAT2 silencing (Figure 1; **Supplementary Table 1**)

Genes (50): CCNT2, BRWD3, EML4, PTPN23, TSEN34, WASL, INPP5F, FOXO4, KIF5B, C9orf72, FMNL2, BMAL1, SMG1, KAT7, RHOBTB3, OSBPL3, HECTD1, SLC49A4, BAZ1A, IPMK, TARDBP, TWF1, RLF, STAU1, USP6NL, ZBTB41, RERE, KAT2B, TMEM59, MORF4L2, CLDN12, SLC35F5, INPP5A, S1PR3, MTUS1, TMEM200B, MOB4, DCUN1D4, PGM1, ZEB2, STAM, C5orf24, TASOR2, SLC33A1, DNAAF9, RGL2, RICTOR, ITGAV, LRRC1, STRN3
Column: oncotarget-09-28141-s002.xlsx-S9-Unnamed_126
Caption: only significant for the miRNA category, with a decrease after GPAT2 silencing (Figure 1; **Supplementary Table 1**)

Genes (50): LHFPL2, DIXDC1, USP28, SPIN1, HMBS, CGNL1, FA2H, AZIN1, ZFAND5, FAM222B, MMD, SOCS5, TIPARP, RABGAP1, CNEP1R1, HOXC4, UQCC1, HIPK1, TMTC2, GABRB2, SHTN1, FOLR1, FBXO33, ZDHHC5, MARK1, LRATD1, EXT1, PANK3, PPP1R15B, NEUROD1, LIN9, PLA2R1, NR2C2, NR3C1, PAK5, MYO1B, PAFAH1B2, ACTC1, TECPR2, NUAK2, WDR26, SLC30A7, TMEM266, PWWP2A, STC1, EWSR1, ASB7, CA13, USP39, TNPO3
Column: oncotarget-09-28141-s002.xlsx-S9-Unnamed_127
Caption: only significant for the miRNA category, with a decrease after GPAT2 silencing (Figure 1; **Supplementary Table 1**)

Genes (50): BIRC6, MTX3, FGF9, STRBP, PROK2, RAB11A, BTF3L4, PCDH17, GALNT7, SLC35F1, RFX3, UBE2D3, PARD6B, SCAI, GABRG1, SAMD4A, PPP1R15B, ELAPOR2, PROX1, HOOK1, YIPF6, KLHL28, TENT2, CNTN1, PKIB, PLAC8, MIER3, PRR16, ERBIN, USF3, SRRM1, HEY1, MLLT10, GIPC2, RAP2C, JAG1, IGF2R, BPNT2, AFF4, DPH6, DTWD2, CCNY, SESN1, NR2E1, NHS, C6orf58, SEC23A, ZBTB34, MAN1A1, ADAMTS19
Column: oncotarget-09-28141-s002.xlsx-S9-Unnamed_128
Caption: only significant for the miRNA category, with a decrease after GPAT2 silencing (Figure 1; **Supplementary Table 1**)

Genes (50): HIVEP1, TRIM9, SPOCK3, CTNND2, SPSB1, ZEB2, NAV3, GLCE, INSYN2B, LHFPL6, RRP1B, THSD7A, RARA, SLC5A12, GABRB3, PIEZO2, NAPEPLD, HECTD2, SHTN1, PLXNC1, VAT1, CADM2, ACSL1, TPD52, RELN, SLC6A1, PPP2R5A, KLHL29, MAST4, ABRAXAS2, MOSPD1, TMEM25, VOPP1, MEGF9, GFPT1, EPHA5, LGR4, MDGA2, MED17, DCDC2, TOB1, ADGRB3, PDE7A, FCHO2, RHOBTB1, C3orf70, IPO8, RNF103, SHANK2, VASH2
Column: oncotarget-09-28141-s002.xlsx-S9-Unnamed_129
Caption: only significant for the miRNA category, with a decrease after GPAT2 silencing (Figure 1; **Supplementary Table 1**)

Genes (50): XBP1, ZDHHC17, ARHGAP32, ATAD1, PLCXD3, CCN1, MOB1B, ZHX1, P4HA1, WDSUB1, THRB, ATRX, CEP135, FBXW11, ANKRD44, ZNF280D, E2F5, UNC5D, MCCC2, CKS2, PCMTD1, KIF5B, PLXNA4, BOD1L1, EIF4E, RO60, ZNF804A, PPP4R3B, TBC1D9, ROR1, NR3C1, XPNPEP1, CTXN2, GK5, SLC60A2, DDX3X, SEL1L, HMCN1, RAP2C, MATR3, HECW2, ERLIN1, YWHAG, MTMR3, PDS5B, CSDE1, MEX3B, SEMA3C, TM9SF3, SP4
Column: oncotarget-09-28141-s002.xlsx-S9-Unnamed_130
Caption: only significant for the miRNA category, with a decrease after GPAT2 silencing (Figure 1; **Supplementary Table 1**)

Genes (50): GFRA1, ZFR2, PFKM, TP63, SLC4A4, STRN3, KMT2E, TPGS2, DDI2, GDNF, PGAP1, WDR33, ELAVL2, RFX4, COLGALT2, U2SURP, MPRIP, BNIP2, YPEL5, ASXL1, ERMP1, GRSF1, PLEKHM3, ARK2N, TMEM65, PIGR, IL1RAP, OSGIN2, LMAN2L, CILP, MAGI2, FLRT3, ELAPOR2, KCMF1, SDHC, PELI2, ARFGEF1, PUM2, ARMC8, ZBTB43, ZDHHC15, UBE2E1, SPRED1, TCEANC2, SLC12A2, RIC3, SRI, HUS1, MAP1B, TSC22D1
Column: oncotarget-09-28141-s002.xlsx-S9-Unnamed_131
Caption: only significant for the miRNA category, with a decrease after GPAT2 silencing (Figure 1; **Supplementary Table 1**)

Genes (50): MSR1, SNX4, RAD23B, EIF3CL, MRC1, CERT1, MYBL1, MAOB, RMI1, PDCD6IP, HDAC2, CDH11, SP1, MIEF1, TMEM176B, UQCC1, CAB39, CERS6, YIPF6, GSS, SLC22A5, PARP16, SUMO1, SCYL2, DESI2, SNN, ARHGEF35, SELENOI, BLOC1S6, CNST, PTGS2, CADM1, ZC3H15, TNF, SNX16, XRN2, YLPM1, ECHS1, FOXP2, RBM33, TGOLN2, EIF3C, MXI1, ZDHHC15, RRM2, PLEKHA5, RFX3, ADGRF4, CDK5R1, GORAB
Column: oncotarget-09-28141-s002.xlsx-S9-Unnamed_132
Caption: only significant for the miRNA category, with a decrease after GPAT2 silencing (Figure 1; **Supplementary Table 1**)

Genes (50): TMED7, CBL, RAP1GAP2, MAPK4, SPP1, MAN2A2, MYCBP2, JAZF1, RAB3C, ATP1B3, DNM1L, VAMP3, BTG2, XRN1, NFAT5, RAB14, STK38L, KCTD16, CELSR3, THRB, FSD1L, ATP11C, PLEKHA1, GSK3B, MAPK1IP1L, TENM1, ACTL6A, CAPN6, KCNA1, PHF6, PIEZO2, DLL1, MORN4, NUP50, ARID2, STK39, ELMOD1, TMCC3, CELF3, PXDN, GRHL1, KCNH1, ARID1B, STMN2, PAPOLA, THAP12, CLDN8, ACADL, DAAM1, PIK3C2A
Column: oncotarget-09-28141-s002.xlsx-S9-Unnamed_133
Caption: only significant for the miRNA category, with a decrease after GPAT2 silencing (Figure 1; **Supplementary Table 1**)

Genes (50): NFAT5, GSK3B, JAZF1, DNM1L, PLEKHA1, KCNH1, ARID1B, DLL1, TENM1, KCNA1, MORN4, TMCC3, CAPN6, CELF3, SPP1, RAB14, ELMOD1, ACTL6A, CLDN8, PIK3C2A, STK38L, BTG2, TMED7, MAPK1IP1L, CELSR3, CBL, MTCL1, PAPOLA, THAP12, MAPK4, PHF6, RAP1GAP2, VAMP3, ARID2, ATP11C, DAAM1, XRN1, FSD1L, THRB, MYCBP2, MAN2A2, ACADL, PIEZO2, PXDN, STMN2, NUP50, STK39, GRHL1, KCTD16, RAB3C
Column: oncotarget-09-28141-s002.xlsx-S9-Unnamed_134
Caption: only significant for the miRNA category, with a decrease after GPAT2 silencing (Figure 1; **Supplementary Table 1**)

Genes (50): NFX1, TMEM260, TMEM132E, ILRUN, LAMC1, RRAS2, KCNIP3, ZZZ3, PLXNA2, TRARG1, AKAP10, MICAL2, EVC, PTPRT, SH3BP5, GNAO1, RBPMS, PURA, SLC35H1, CARHSP1, PTPRF, KMT2A, CACNA1B, F2RL3, CC2D1A, TP53INP2, SESTD1, KCTD18, ZSWIM6, NDP, CNTN2, CGNL1, NECTIN1, GPSM1, JADE2, SCUBE2, BEST1, NUCB1, PRKAA1, UBE4B, PLIN4, AKR1D1, NDST1, AMER1, SLC22A23, TFAM, PCTP, YWHAB, EHMT1, ARFIP2
Column: oncotarget-09-28141-s002.xlsx-S9-Unnamed_135
Caption: only significant for the miRNA category, with a decrease after GPAT2 silencing (Figure 1; **Supplementary Table 1**)

Genes (49): TBC1D22B, SLC38A12, ACSBG1, MMAB, SLF2, NR2C2, ANKRD27, NCAN, STAM, PPTC7, MXD1, ZBTB35, COX14, SLC30A4, KCNJ10, HSPA12A, CD28, CEP57, PITPNM2, SNX7, GNS, SPOPL, KLHL6, TBX3, DLX1, DNM3, ATP1B4, ZNF461, FZD4, PRUNE1, PTPRE, PSMB2, APLN, TRIM44, RAB3D, SGSM1, KBTBD2, RFX3, AKAP19, IMPA1, MNT, NFYB, CARNS1, RAB11A, PAK6, FAM131B, RUNX1T1, NRSN2, GMCL1
Column: oncotarget-09-28141-s002.xlsx-S9-Unnamed_136
Caption: only significant for the miRNA category, with a decrease after GPAT2 silencing (Figure 1; **Supplementary Table 1**)

Genes (50): ZMYND11, S1PR1, PRR5L, WDR45B, E2F8, MPPED2, SPTSSB, CCNL1, CACUL1, CYLD, TGIF1, IGFBP3, WDR44, SKIL, LRP2, ARAP2, CHIC1, RPS6KA5, TSHZ3, PLXNA4, BRWD3, SOX6, RNF11, LRIG3, AFF1, KPNA6, ELMOD2, ATP6V1B2, PPTC7, CLOCK, TSC1, PRICKLE2, RAB8B, ACBD5, LSM12, NDFIP2, PHTF2, CDS1, SEMA4C, KBTBD8, LGALSL, SLC24A3, ELL2, ATG14, SYT1, SLC35F1, LONRF1, SECISBP2L, ANKRD13C, KCNA4
Column: oncotarget-09-28141-s002.xlsx-S9-Unnamed_137
Caption: only significant for the miRNA category, with a decrease after GPAT2 silencing (Figure 1; **Supplementary Table 1**)

Genes (47): ZNF616, VWDE, TNFRSF21, FAM204A, PHF6, MED13L, CRY1, MXI1, EHF, SULT1E1, TAF4B, TRAF3, MEX3C, PRKAA1, SLIT2, KMT5B, STX7, ZNF804A, SUCNR1, DNM3, CST3, CNOT6L, ZNF148, G3BP2, INHBC, PDS5B, ASXL1, KRTAP1-5, GPM6A, USP24, WIF1, RAB27B, C6orf58, GNAI1, RAD21, LPAR4, RILPL2, CDH2, RMND5A, PLP1, C2orf78, AFG1L, GTPBP10, GAPT, ZNF713, PTH, JMJD1C
Column: oncotarget-09-28141-s002.xlsx-S9-Unnamed_138
Caption: only significant for the miRNA category, with a decrease after GPAT2 silencing (Figure 1; **Supplementary Table 1**)

Genes (50): XPO6, CDH17, BDP1, RRP7A, TCF3, ELOVL6, GPR158, GPATCH11, RAB5A, NFYB, UNC5C, ANKS1B, TBC1D5, SHOC2, TM4SF20, ANKRD27, PHETA2, RNF222, PLEKHA8, RBFOX1, PSME3IP1, UBTD1, GSE1, PLPPR1, PNMA1, RAB1A, OTUD6B, LMLN, GTF3C2, COMMD8, PPIL3, TICAM2, CALB1, PAPPA, SNRNP27, ATP8A2, FOXJ2, NR2C2, EIF2S2, CEMIP, ZFX, ALDH1A3, PTGFR, NOVA1, FAM174B, CCNT2, GABPA, RRAS2, PKIA, HNF1B
Column: oncotarget-09-28141-s002.xlsx-S9-Unnamed_139
Caption: only significant for the miRNA category, with a decrease after GPAT2 silencing (Figure 1; **Supplementary Table 1**)

Genes (50): NCOA2, ARHGEF3, CREBZF, JAM3, TMEM108, EGLN3, WASL, KRAS, FAM8A1, PLCL1, DYNC2I1, NUP205, NAALADL2, SOCS6, MBNL2, ACBD5, CXADR, NAV3, MIMS2, ACTR2, SRRM1, YTHDC2, TMED5, ATRX, PEG10, SEMA3A, SPIRE1, PDE8B, YOD1, CPNE3, SMNDC1, NAA30, TRDMT1, STAG2, MMD, PAXIP1, KCNQ5, LATS2, SNX18, LMAN1, RBMS3, SGPP1, CD44, ATF1, PHF3, EIF3A, LYN, PAPOLA, EEA1, STK17B
Column: oncotarget-09-28141-s002.xlsx-S9-Unnamed_140
Caption: only significant for the miRNA category, with a decrease after GPAT2 silencing (Figure 1; **Supplementary Table 1**)

Genes (50): ATP10A, CADM2, LZTFL1, ARPP21, DHX15, EPS8, PIK3C2A, LATS1, SNX18, SLCO2A1, MDFIC, SRSF2, PTP4A1, SIPA1L2, C2orf69, PCDH9, KANSL2, TMEM167A, MSL3, CDIN1, UBA2, PPP4R3B, ELOVL2, TNPO1, ZNF800, DLX3, RNF2, ITCH, DPY19L3, NR3C1, B3GNT5, LCOR, MATR3, MBTD1, ETNK1, NADK2, GPCPD1, AQP4, HIPK1, ZBTB43, RNF103, OSBPL3, STAM, ZFHX4, TRPM7, SLC35A1, ADD3, BTAF1, SLC38A4, CSMD3
Column: oncotarget-09-28141-s002.xlsx-S9-Unnamed_141
Caption: only significant for the miRNA category, with a decrease after GPAT2 silencing (Figure 1; **Supplementary Table 1**)

Genes (48): POLR2F, KIAA1549, INPP5A, UNC5A, PVALB, LRRC4B, DEGS2, CBFA2T3, PIK3R2, CCDC71L, ACIN1, HNRNPA0, RHOA, UBQLN4, KLHL30, ZNF213, TSPYL2, ACRBP, SH3BP1, PRRT1, EPHA2, TBC1D25, YAF2, CYP2B6, SRR, GNG13, PPP1R26, ZNF8, TSNARE1, NRTN, ALDH1B1, PEDS1, NBEAL2, LRRC10B, TSPAN15, VGF, CDH15, NRM, IQSEC3, NDUFS2, STAU1, FGD1, NFIC, JADE2, DAG1, EVA1B, SCRT1, SNCG
Column: oncotarget-09-28141-s002.xlsx-S9-Unnamed_142
Caption: only significant for the miRNA category, with a decrease after GPAT2 silencing (Figure 1; **Supplementary Table 1**)

Genes (50): FZD3, HIC2, IGDCC3, ZFYVE26, MAP4K3, SCN4B, C8orf58, PCGF3, ZBTB5, CEP135, NAP1L1, B3GNT7, CLP1, DMD, COL3A1, NPHP3, TMPRSS2, GNG5, SLF2, SMIM3, NME6, UTRN, DNA2, TTLL4, ACVR1C, PRTG, BZW1, IGF2BP3, ADRB2, MAPK6, GNPTAB, PARD6B, INTS6L, ADAMTS8, SLC25A27, COIL, MTUS1, EIF4G2, LRIG3, LIMD2, PDP2, GATM, FRAS1, CCNJ, NR6A1, TRIM71, SMARCAD1, FOXP2, CEMIP2, LIN28B
Column: oncotarget-09-28141-s002.xlsx-S9-Unnamed_143
Caption: only significant for the miRNA category, with a decrease after GPAT2 silencing (Figure 1; **Supplementary Table 1**)

Genes (50): LIN28B, SLC25A27, IGF2BP3, HIC2, CLP1, B3GNT7, SMIM3, ZFYVE26, SLF2, ADAMTS8, ADRB2, PDP2, PRTG, FZD3, GNPTAB, DNA2, CEP135, ZNF322, NAP1L1, CEMIP2, SCN4B, ZBTB5, CCNJ, GATM, NPHP3, UTRN, MAP4K3, NME6, PARD6B, FOXP2, PLAGL2, LIMD2, BZW1, HAND1, SMARCAD1, PCGF3, TRIM71, COL3A1, TTLL4, EIF4G2, IGDCC3, FRAS1, C8orf58, DMD, COIL, MAPK6, TMPRSS2, LRIG3, GNG5, ACVR1C
Column: oncotarget-09-28141-s002.xlsx-S9-Unnamed_144
Caption: only significant for the miRNA category, with a decrease after GPAT2 silencing (Figure 1; **Supplementary Table 1**)

Genes (50): CCNK, CLCN3, LPGAT1, EBF1, BICD2, GEM, PHF20, ATP11C, CCNC, ARK2N, ECT2, AUTS2, CD2AP, ANKRD12, SLC17A6, C1orf174, PCNX1, AQP4, SLAMF1, ELAVL4, ZBTB20, TAOK1, SLC16A10, MRPL35, CENPK, DCP1A, SKAP2, AGO3, FOXN3, ANO3, CNOT7, PCDH17, GTF2A1, RARG, GNAI3, PDZRN3, PRKAR2B, CDC42EP3, GPR158, GABBR2, ACVR1, ETV6, ZBTB43, GALNT7, TLCD3A, ENOX2, MEF2C, AGPAT5, PPP3CB, ZNF367
Column: oncotarget-09-28141-s002.xlsx-S9-Unnamed_145
Caption: only significant for the miRNA category, with a decrease after GPAT2 silencing (Figure 1; **Supplementary Table 1**)

Genes (50): SLC12A2, ANKRD12, PARP8, CLDND1, RNF6, UBE2G1, KLF5, CCNG2, SCAF4, RIN2, FGD6, REL, ARFGEF2, ZDHHC21, ZHX1, PRR16, KIF3A, ANO1, TMEM161B, ZDHHC17, JAG1, BRINP3, TM9SF2, SPOCK1, DCUN1D4, TOX4, MED14, MCTP1, KTN1, FBN2, DLG5, CPEB1, SLF2, CREB1, GALK2, ABCA1, SPEN, DGKB, MATR3, FOXO1, PANK3, CCNE2, ARPC5, PIK3C2A, DENND6A, MMGT1, TMEM68, EBF1, UBR3, ACER2
Column: oncotarget-09-28141-s002.xlsx-S9-Unnamed_146
Caption: only significant for the miRNA category, with a decrease after GPAT2 silencing (Figure 1; **Supplementary Table 1**)

Genes (50): TANK, ACSL4, EYA4, ZNF207, SLC25A36, SLC4A4, U2SURP, NFS1, CYP2S1, NUAK1, MAF1, CREBRF, NR4A1, ZNF174, HNRNPU, MYT1L, ITPR1, COL19A1, H3-3B, KCNH1, PCMTD2, SH3BP5, TNFAIP1, FRYL, TMEM9B, PFKFB3, GGNBP2, NCOA6, FEM1B, DNM1, RNF38, RNF144B, GPC4, FRMD8, PTX3, GPR158, RALA, HOXD10, MAMLD1, KAT6A, HGSNAT, ZNF423, ZDHHC20, ISM1, SH3KBP1, GTSF1, CPNE8, PAPSS2, PDGFRA, PPIL4
Column: oncotarget-09-28141-s002.xlsx-S9-Unnamed_147
Caption: only significant for the miRNA category, with a decrease after GPAT2 silencing (Figure 1; **Supplementary Table 1**)

Genes (50): REV3L, PPP4R3B, KIAA1217, SMARCA5, PSD3, CCDC126, MED14, TMEM132B, NFYB, NUDT4, CARMIL1, RAB10, DAAM1, AKAP9, CILK1, CLOCK, PTPRE, EDIL3, CASP8AP2, RIMKLB, FRS2, FAM3C, TSHZ3, CCNA2, RICTOR, SRSF2, ITGA6, NR2F2, DCUN1D4, CEMIP2, PLAG1, ZNF800, ARID4B, SNAPC1, YY1, EMP2, CDK19, POLR2K, NR3C1, BTAF1, CNOT6L, TRIM63, ATAD5, CRISPLD1, VEZF1, LRP6, PUM2, CPEB3, CREBZF, PAN3
Column: oncotarget-09-28141-s002.xlsx-S9-Unnamed_148; oncotarget-09-28141-s002.xlsx-S9-Unnamed_149
Caption: only significant for the miRNA category, with a decrease after GPAT2 silencing (Figure 1; **Supplementary Table 1**)

Genes (49): HMGCL, NSMCE4A, PKIA, PDE8A, KLHL36, SHPRH, AIDA, EYS, NID1, GLMN, TRIM33, CREBRF, ME1, NAF1, HFE, CLDN8, MACROD2, OSBPL11, CSMD3, MYO5A, UNC80, CNGB1, CLOCK, MAN1A1, LRRC40, COBL, CERT1, NUP160, TMEM47, HIF1A, TOPORS, NUP58, PDZK1, CROT, SH3KBP1, DYNLT1, ANKRD27, FAM110B, CEP44, PTPRJ, NPNT, HHAT, NETO1, TMEM200B, CHL1, MACIR, COA5, KLF13, PABPC5
Column: oncotarget-09-28141-s002.xlsx-S9-Unnamed_150
Caption: only significant for the miRNA category, with a decrease after GPAT2 silencing (Figure 1; **Supplementary Table 1**)

Genes (50): FAM168A, GPD2, STK35, PRKCB, VASH1, GRIP2, CEP85, APOL2, YBEY, SLC5A3, GRIPAP1, ELK1, UBE4A, PCNX1, DGKG, ARNT2, LARP1, PRR14L, VLDLR, ETS1, PLEKHM3, MEX3C, LRRTM1, GGT7, IQSEC3, CABLES1, PIP4K2C, UBXN10, LETM2, GID4, TBC1D13, WDFY1, METAP1, B4GALT1, CTNS, PALM, ZNF322, FSHR, MAGI3, INPP5K, EMILIN3, SAMD4B, SLC27A4, SLC23A2, NLK, KCNQ4, TLN1, SEC14L5, ZZEF1, LRRC15
Column: oncotarget-09-28141-s002.xlsx-S9-Unnamed_151
Caption: only significant for the miRNA category, with a decrease after GPAT2 silencing (Figure 1; **Supplementary Table 1**)

Genes (49): ANO6, EMP1, BTD, HAND2, GLDC, CDC40, ITM2B, ATP2B1, GALR1, PRDM1, CTBS, BTF3L4, PLEKHB1, FGB, PHF8, YLPM1, ESRP1, ATP11B, FXR2, KIF3A, CSNK1G3, FLI1, PCDH19, TTC14, CEP350, C4orf33, ALDH5A1, ZFYVE26, STAMBP, LMBRD1, CBLL1, STYK1, SLC16A14, WASL, BAZ1A, TDRD1, FKBP5, C15orf40, DEPDC4, ETFRF1, DYRK1A, KATNBL1, ZNF365, TMEM50B, FOXM1, ATE1, DDO, KTI12, TMCC2
Column: oncotarget-09-28141-s002.xlsx-S9-Unnamed_152
Caption: only significant for the miRNA category, with a decrease after GPAT2 silencing (Figure 1; **Supplementary Table 1**)

Genes (48): GIGYF1, ATP1B4, FZD7, CORO1C, PELI1, DMP1, MKKS, MTCH2, DAB2, VGLL3, MPPED2, GALNT17, AKAP6, BAZ2A, SHANK2, YIPF6, GAREM1, FAM117A, RAB37, RPS6KA2, PAK1, TSHZ3, SLC8A1, PRR14L, ITPRIPL2, ZNF800, VCF1, PCDHAC2, RASSF8, HNRNPL, GABBR1, TIPE2, SEMA4G, CASP14, ZNF275, MARCKSL1, BCL9, ATG16L2, PLXNA2, SRRM4, FAM117B, SH2B3, EBAG9, GOLPH3L, CLIC5, SORT1, FRMPD4, TMED10
Column: oncotarget-09-28141-s002.xlsx-S9-Unnamed_153
Caption: only significant for the miRNA category, with a decrease after GPAT2 silencing (Figure 1; **Supplementary Table 1**)

Genes (50): SLC25A23, KDM4C, MYO19, INTS3, HEY2, GALNT10, SP8, WBP1L, PPIE, UPK1A, SRSF1, PTPN11, TMED2, PGCKA1, USP13, EYS, ZNF526, LMBR1L, KIAA0930, TSHZ3, RASL12, ILDR2, CLIC5, PBRM1, GLCE, HMCN1, HSP90B1, KDSR, POLQ, DYNC1I2, RASGEF1B, NOVA1, HNRNPA0, SRXN1, EVPL, TSTD2, ZNF169, ZNF708, PGK1, CSRNP2, RFC3, TAFA2, TGM2, PSMD14, TCHP, SFXN3, SLC25A32, SEC14L1, PIP5K1A, MYEF2
Column: oncotarget-09-28141-s002.xlsx-S9-Unnamed_154
Caption: only significant for the miRNA category, with a decrease after GPAT2 silencing (Figure 1; **Supplementary Table 1**)

Genes (50): IGF2BP2, TP53INP2, KCMF1, ATP2B4, KIAA1549, MYT1L, SCN1A, RBFOX2, NPM3, GGA3, ERLIN2, PRKG2, RFTN2, MEGF11, LTBP2, PUS10, ZNF254, STAG2, USP46, TCF7L2, MED28, PTGFRN, CTNNBIP1, ZNF646, ROR1, MMP16, HRG, ZNF430, LRRC18, BRCC3, TBL1XR1, RBM41, PMEPA1, SLTM, FAM107A, FBXO45, LMOD2, EBF1, BCL11A, B3GALNT2, GABBR2, SCO1, PLXNA4, NEK9, ARHGAP28, SUCO, SEL1L, GRPEL2, TM9SF3, RAP1A
Column: oncotarget-09-28141-s002.xlsx-S9-Unnamed_155
Caption: only significant for the miRNA category, with a decrease after GPAT2 silencing (Figure 1; **Supplementary Table 1**)

Genes (49): HAPSTR1, TBC1D22B, DEPDC5, SZRD1, PHF19, FBXL20, ST6GALNAC3, NBEA, ITPRIPL2, FOXI2, ADGRD1, SLC9A8, DIABLO, CASP14, DHRS12, DPYSL2, ANKRD34A, VASP, TRARG1, MYL1, SNX19, PSME4, NECTIN1, TRIOBP, SLC7A1, AHDC1, ZC3H4, GSE1, PMS2, RIC8A, CALU, CYP2S1, HDAC11, ZFHX3, MYO5A, APBB2, HAPLN4, RSPO4, TMEM43, ZMIZ1, RGP1, SMO, SLC7A8, MGRN1, PDE3A, PITPNM1, ATP8A1, NUGGC, ATP11A
Column: oncotarget-09-28141-s002.xlsx-S9-Unnamed_156
Caption: only significant for the miRNA category, with a decrease after GPAT2 silencing (Figure 1; **Supplementary Table 1**)

Genes (50): EMP2, AKAP9, DCUN1D4, CREBZF, CDK19, CNOT6L, PTPRE, VEZF1, RIMKLB, FRS2, PLAG1, ATAD5, TSHZ3, ARHGAP20, DAAM1, SNAPC1, REV3L, CEP76, FAM3C, TMEM132B, ZNF800, NR3C1, RAB10, BTAF1, PPP4R3B, KIAA1217, CILK1, GLS, PUM2, TRIM63, MED14, CLOCK, SMARCA5, NFYB, SORBS1, ARID4B, PAN3, CCDC126, PSD3, HMGCR, CPEB3, NUDT4, YY1, ITCH, ITGA6, NR2F2, SRSF2, RICTOR, CEMIP2, CCNA2
Column: oncotarget-09-28141-s002.xlsx-S9-Unnamed_157; oncotarget-09-28141-s002.xlsx-S9-Unnamed_158
Caption: only significant for the miRNA category, with a decrease after GPAT2 silencing (Figure 1; **Supplementary Table 1**)

Paper: PMC6021339 (part 3 of 4)
